Paper: PMC10308494
Gene lists read by software from the paper's tables and supplementary files (Rummagene). Names were converted to human gene symbols, whatever the organism studied; row order is not kept.

Column: Supplementary_Data2.pdf-3-Unnamed_0
Caption: including the MAPK signaling pathway, cell cycle, and cell adhesion molecules (Fig. 2E and **Table SI**)  Supporting Data
Genes (19): ACVRL1 CD300LG PTPRQ EDNRB RGCC KANK3 SGCG SLC6A4 MYOC FAM107A LDB2 TEDC2 S1PR1 ANGPTL7 PECAM1 GYPE KCNA4 TEK RAMP2

Column: Supplementary_Data2.pdf-4-Gene
Caption: including the MAPK signaling pathway, cell cycle, and cell adhesion molecules (Fig. 2E and **Table SI**)  Supporting Data
Genes (5): ANGPTL7 PTPRQ TEDC2 SLC6A4 KCNA4
